Source: Rummagene, which extracts columns of genes from supplementary tables. Genes are given as human symbols even where the study used another organism, and not in the table's order.

Genes (7): TICAM1, MAVS, TRAF6, RIPK2, STING1, TBK1, NOD1
Column: fimmu-14-1091607.nxml--mRNA
Caption: immune response of the organism, especially in the NF-κB pathways ( Figure 4 , **Table 5**)  Summary of identified competing endogenous RNAs (ceRNAs) associated with genes of the nuclear factor-kappa B (NF-κB) pathways in aquatic animalsmiR-27c-3pNOD1MAVSMITATBK1miR-15a-5pTRAF6(51)

Genes (11): TICAM1, RIPK2, TRAF6, STING1, TLR5, MAVS, IRAK4, TLR1, TBK1, NOD1, IRAK1
Column: fimmu-14-1091607.nxml--Target_mRNA

Genes (5): MAVS, TBK1, TRAF6, NOD1, STING1
Column: fimmu-14-1091607.nxml--Shared_miRNA

Paper: PMC9941745
